Paper: PMC12285957
Source: Rummagene, which extracts columns of genes from supplementary tables. Genes are given as human symbols even where the study used another organism, and not in the table's order.

Column: ncrna-11-00053.nxml-Table_2-mRNAInteractor
Genes (7): CKAP5, CCND1, HPCA, HOMER1, BRCA1, BCL2L11, SLC7A5
